Paper: PMC8421684
Source: Rummagene, which extracts columns of genes from supplementary tables. Genes are given as human symbols even where the study used another organism, and not in the table's order.

Column: DataSheet_2.docx-0-Genes
Caption: that of the internal GAPDH control. The primer sequences used are listed in the **Table S1**  Click here for additional data file
Genes (7): CSTB GAPDH IVL KRT1 KRT10 KRT14 KRT5

Column: DataSheet_1.xlsx-Supplementary_Data_Sheet_1-Gene_Symbol
Caption: and Methods S1.3. Details of the mutational cancer driver genes are shown in the **Supplementary Data Sheet 1**  Click here for additional data file
Genes (567): ABCB1 ABI1 ABL1 ABL2 ACKR3 ACSL3 ACVR1 ACVR2A ADGRB1 AFF1 AFF3 AJUBA AKT1 AKT3 ALB ALK AMER1 APC AR ARAF ARHGAP35 ARHGAP5 ARHGEF10 ARHGEF10L ARHGEF12 ARID1A ARID1B ARID2 ASXL1 ASXL2 ATF7IP ATG7 ATM ATR ATRX AXIN1 AXIN2 B2M BAP1 BCL10 BCL11A BCL11B BCL2 BCL2L12 BCL6 BCL7A BCL9 BCL9L BCLAF1 BCOR BCORL1 BCR BIRC3 BIRC6 BMPR1A BMPR2 BRAF BRCA1 BRCA2 BRD4 BRD7 BTG1 BTK CACNA1D CAMTA1 CARD11 CARS1 CASP8 CASZ1 CBFA2T3 CBFB CBL CCDC6 CCND1 CCND2 CCND3 CCR7 CD58 CD79B CDC73 CDH1 CDH10 CDH11 CDK12 CDK4 CDKN1A CDKN1B CDKN2A CDKN2C CDX2 CEBPA CHD2 CHD4 CHEK2 CIC CIITA CLIP1 CLTC CLTCL1 CMTR2 CNOT3 CNOT9 COL1A1 CPEB3 CR1 CREBBP CRNKL1 CRTC1 CSF3R CTCF CTNNB1 CUL3 CUX1 CXCR4 CYLD CYP2C8 CYSLTR2 DAXX DAZAP1 DCAF12L2 DCC DCSTAMP DDB2 DDX3X DDX6 DGCR8 DHX9 DICER1 DIS3 DNAJB1 DNMT3A DOT1L DROSHA DTX1 DUSP16 EBF1 EFTUD2 EGFR EGR2 EHD2 EIF1AX EIF3E ELF3 ELF4 ELL ELN EML4 ENPEP EP300 EPAS1 EPHA2 EPHA3 EPHA7 EPS15 ERBB2 ERBB3 ERBB4 ERCC2 ERCC3 ERG ESR1 ESRRA ETV4 ETV5 ETV6 EWSR1 EXT2 EZH2 FAM135B FAM174B FAM186A FANCA FANCC FANCD2 FANCF FAS FAT1 FAT2 FAT3 FAT4 FBLN1 FBN2 FBXO11 FBXW7 FGD5 FGFR1 FGFR2 FGFR3 FGFR4 FH FHIT FLCN FLT3 FLT4 FN1 FOXA1 FOXA2 FOXD4L1 FOXL2 FOXO1 FOXO3 FOXP1 FUBP1 GATA1 GATA2 GATA3 GLI1 GMPS GNA11 GNA13 GNAI2 GNAQ GNAS GRIN2A GTF2I H3-3A H3C2 H4C9 HERC2 HGF HIP1 HLA-A HLA-B HNF1A HNRNPA2B1 HOXA11 HOXC13 HOXD13 HRAS HSP90AA1 HSP90AB1 HSPG2 HTRA2 ID3 IDH1 IDH2 IFNAR1 IFNGR1 IKBKB IKZF1 IKZF3 IL6ST IL7R ING1 INO80 IRAK1 IRF1 IRF4 IRS4 JAK1 JAK2 JAK3 KAT6A KAT6B KDM3B KDM5A KDM5C KDM6A KDR KEAP1 KEL KIF5B KIFC1 KIT KLF4 KLF5 KLHL36 KLHL6 KMT2A KMT2B KMT2C KMT2D KRAS LATS1 LATS2 LDB1 LIFR LOX LPAR4 LPP LRIG3 LRP1B LTB LY75-CD302 LZTR1 MAF MALT1 MAML2 MAP2 MAP2K1 MAP2K4 MAP2K7 MAP3K1 MAPK1 MARK2 MAX MB21D2 MCM3AP MDM2 MDM4 MECOM MED12 MEF2B MEN1 MET MGA MLLT1 MLLT3 MSI2 MSN MTCP1 MTOR MYC MYCN MYD88 MYH11 MYH9 MYO5A NBEA NCOA1 NCOA2 NCOR1 NCOR2 NEFH NF1 NF2 NFATC2 NFE2L2 NFKB2 NFKBIA NFKBIE NIN NIPBL NKTR NKX2-1 NONO NOTCH1 NOTCH2 NPEPPS NPM1 NPRL2 NRAS NRG1 NRK NRP1 NSD1 NSD2 NT5C3A NTRK1 NTRK3 NUMA1 NUP214 NXF1 P2RY8 PABPC1 PAK2 PARP4 PBRM1 PCBP1 PCDH17 PCMTD1 PDCD1LG2 PDE4DIP PDGFRA PDGFRB PDPR PEG3 PHF6 PIK3CA PIK3CB PIK3R1 PIM1 PLAG1 PLCB4 PLCG1 PML PMS2 POLD1 POLE POLQ POT1 POU2F2 PPM1D PPP2R1A PPP3CA PPP6C PPT2 PRDM1 PRDM2 PREX2 PRF1 PRKAR1A PRKCB PRKCD PRKD2 PRR14 PRRX1 PSIP1 PTCH1 PTEN PTMA PTPN11 PTPN13 PTPN14 PTPN6 PTPRB PTPRC PTPRD PTPRK PTPRT QKI RABEP1 RAC1 RAD21 RAF1 RALGDS RANBP2 RAP1GDS1 RARA RASA1 RASA2 RB1 RBFOX1 RBFOX2 RBM10 RBM15 RBM38 RBM39 RECQL4 RELA RET RGL3 RGPD3 RGS7 RHOA RHPN2 RIPK1 RNF213 RNF43 RNF6 RPL10 RPL22 RPS3A RPS6KA3 RRAGC RRAS2 RSPH10B2 RUNX1 RUNX1T1 RXRA SALL4 SATB1 SDC4 SET SETBP1 SETD1B SETD2 SETDB1 SF3B1 SFMBT2 SGK1 SH2B3 SIN3A SIRPA SIX1 SLC45A3 SMAD2 SMAD3 SMAD4 SMARCA1 SMARCA4 SMARCB1 SMARCD1 SMC1A SMO SOCS1 SOHLH2 SOS1 SOX17 SOX21 SOX9 SP140 SPEN SPOP SRGAP3 SRSF2 STAG2 STAT3 STAT5B STAT6 STIL STK11 STRN SUSD2 SUZ12 TAF15 TBL1XR1 TBX3 TCF4 TCF7L2 TCIRG1 TEC TENT5C TET1 TET2 TFAP4 TFG TGFBR2 TGIF1 TLL1 TNC TNFAIP3 TNFRSF14 TOP1 TOP2A TP53 TP63 TRAF3 TRIM24 TRIM33 TRIM49C TRIP11 TRRAP TSC1 TSC2 U2AF1 U2AF2 UBE2A UBE2D2 UBR5 UGT2B17 USP44 USP6 USP8 USP9X VAV1 VHL WAS WDR45 WNK2 WNK4 WRN WT1 XPC XPO1 ZBTB16 ZBTB20 ZBTB7B ZCRB1 ZEB1 ZFHX3 ZFP36L1 ZFX ZNF148 ZNF165 ZNF208 ZNF429 ZNF521 ZNF626 ZNF680 ZNF721 ZNF780A ZNF814 ZNF93 ZNRF3 ZRSR2 ZXDB

Column: fonc-11-707066.nxml--No
Caption: sets were used to compare with 256 DEGs in order to obtain crossover genes (**Table 3**)  Highlighted genes out of 256 differentially expressed genes1NOTCH3HSD17B7HS3ST3B1IDUACRB3CX3CL1GRB7ACTN2MYBL2PIF1DOCK213EGR2MEF2BSOCS1SP140
Genes (15): ACTN2 CRB3 CX3CL1 DOCK2 EGR2 GRB7 HS3ST3B1 HSD17B7 IDUA MEF2B MYBL2 NOTCH3 PIF1 SOCS1 SP140
